Paper: PMC4537753
Source: Rummagene, which extracts columns of genes from supplementary tables. Genes are given as human symbols even where the study used another organism, and not in the table's order.

Column: NP2015-573784.nxml--Unnamed_0
Caption: found in the expression of the rest of the genes studied in this region (**Table 3**)  Results of mRNA expression assessed by RT-qPCR using GUS-β for normalizationControlProinflammatory signalingComplement systemC1QTNF7C3AR1Colony stimulating factorCSF3RToll-like receptorTLR4TLR7CathepsinsCTSCCTSSInterleukinsIL1BIL6IL6STIL8TNF familyTNF-αTNFRSF1AAnti-inflammatory signalingIL-10 familyIL10IL10RATGF beta familyTGFB1TGFB2
Genes (16): C1QTNF7, C3AR1, CSF3R, CTSC, CTSS, CXCL8, IL10, IL10RA, IL1B, IL6, IL6ST, TGFB1, TGFB2, TLR4, TLR7, TNFRSF1A

Column: 573784.f1.xls-Supplementary_Table_I-Unnamed_2
Caption: No significant differences between mRNA expression in the anterior lumbar spinal cord was observed between samples from patients diagnosed or not for AD either in control or ALS groups. Values are calculated with the ΔΔCT method, using GUS-B as housekeeping gene and control samples as references. N.S.: Not significant
Genes (17): C1QTNF7, C3AR1, CSF3R, CTSC, CTSS, CXCL8, IL10, IL10RA, IL1B, IL6, IL6ST, TGFB1, TGFB2, TLR4, TLR7, TNF, TNFRSF1A
